Paper: PMC9518217
Gene lists read by software from the paper's tables and supplementary files (Rummagene). Names were converted to human gene symbols, whatever the organism studied; row order is not kept.

Column: fphar-13-989664.nxml--TLRs
Caption: release syndrome is a significant hallmark. Therefore, some TLRs agonists, mentioned in Figure 2; **Table 1**  TLRs involved in recognition of SARS-CoV-2TLR2TLR3TLR4TLR7TLR8TLR9
Genes (6): TLR3 TLR7 TLR2 TLR8 TLR9 TLR4
